Paper: PMC13500302
Source: Rummagene, which extracts columns of genes from supplementary tables. Genes are given as human symbols even where the study used another organism, and not in the table's order.

Column: v1.xml-Table_1-Gene_ID
Genes (25): APOC1 BCL2A1 CCL2 CCL20 CCL3 CCL3L3 CCL4L2 CLCN1 CNTNAP3C CXCL1 CXCL2 CXCL8 DNAAF8 FOLR3 G0S2 H3C12 HBG1 IL1A IL1B INHA MYT1 NANOS1 OSR2 PI3 TNF

Column: DataSheet1.pdf-3-Gene
Genes (5): BCL2A1 CCL3 G0S2 SOD2 SYP
